Paper: PMC5813495
Gene lists read by software from the paper's tables and supplementary files (Rummagene). Names were converted to human gene symbols, whatever the organism studied; row order is not kept.

Column: v1.xml-Table_2-Gene_Name
Genes (5): AQP4, GJA1, KCNJ10, SLC1A2, SLC1A3
